Gene lists read by software from the paper's tables and supplementary files (Rummagene). Names were converted to human gene symbols, whatever the organism studied; row order is not kept.

Genes (1539): A2M A4GALT AARD ABCB6 ABCC3 ABCD1 ABCG1 ABCG2 ABHD1 ABHD15 ABI3 ACAP1 ACBD6 ACHE ACKR1 ACOT1 ACOT4 ACP1 ACP2 ACP5 ACSL5 ACSM3 ACTA1 ACTB ACTR3B ADA2 ADAM8 ADAM9 ADAMDEC1 ADAMTS5 ADAP2 ADCK2 ADCY7 ADGRF1 ADPGK AGPAT5 AHR AIF1 AIM2 AKIP1 AKNA AKR1A1 ALDH3A1 ALG10B ALKAL2 ALOX15B ALOX5 ALOX5AP ALPK1 AMELX AMPD3 ANGPTL1 ANK2 ANKRD22 ANKRD44 ANXA3 AP1S3 APBB1IP APOA1 APOBEC3C APOBEC3D APOBEC3G APOBEC3H APOBR APOC1 APOD APOE APOL1 APOL2 APOL3 APOL4 APOL6 APOLD1 ARHGAP10 ARHGAP18 ARHGAP20 ARHGAP22 ARHGAP25 ARHGAP26 ARHGAP30 ARHGAP4 ARHGAP45 ARHGAP9 ARHGDIB ARHGEF10 ARHGEF15 ARHGEF18 ARHGEF6 ARID5A ARL11 ARL15 ARL6IP5 ARPC1B ARPC2 ARRB1 ARRB2 ARRDC2 ARSA ARX ASAH1 ASL ATG7 ATIC ATP1B1 ATP2A3 ATP6V1B2 AXL AZIN2 B2M B3GALT4 BAK1 BATF BATF3 BAX BBIP1 BCCIP BCL2A1 BCL3 BCL6B BIN2 BIN3 BIRC3 BLNK BMAL1 BMP6 BMP7 BMPR1B BNIP3L BORCS6 BRD9 BST1 BTK BTN2A2 BTN3A1 BTN3A2 BTN3A3 C11orf96 C16orf54 C19orf38 C1QA C1QB C1QC C1R C1S C1orf115 C1orf162 C1orf35 C1orf54 C2 C2CD4B C2orf68 C3 C3AR1 C5AR1 C7 C8orf48 C8orf58 CA14 CA2 CACNA1H CALCRL CALHM2 CALHM6 CAMK1 CAMKMT CAMSAP3 CAPG CAPZA1 CAPZB CARD11 CARD16 CARD6 CASP1 CASP4 CASQ1 CASS4 CAV1 CAV2 CAVIN2 CBR1 CBR3 CBX7 CCAR2 CCDC146 CCDC25 CCDC32 CCDC34 CCDC69 CCDC71L CCDC88B CCL13 CCL17 CCL18 CCL19 CCL2 CCL21 CCL3 CCL3L1 CCL4 CCL4L2 CCL5 CCL7 CCL8 CCM2 CCM2L CCN5 CCND3 CCNDBP1 CCR1 CCR5 CCR7 CCRL2 CCT7 CD14 CD163 CD180 CD19 CD1A CD1C CD1D CD2 CD200 CD200R1 CD207 CD209 CD247 CD27 CD274 CD300A CD300C CD300LF CD302 CD320 CD33 CD34 CD37 CD38 CD3D CD3E CD3G CD4 CD40 CD44 CD48 CD5 CD52 CD53 CD58 CD59 CD6 CD68 CD69 CD7 CD72 CD74 CD83 CD84 CD86 CD8A CD96 CDC42EP2 CDC42SE2 CDCP1 CDH5 CDKN2B CEACAM1 CEBPB CEBPD CEBPZOS CELF2 CEP72 CERKL CERS4 CFB CFD CHMP7 CHST7 CIITA CISH CITED2 CLDN11 CLDN23 CLDN5 CLEC10A CLEC14A CLEC3B CLEC4A CLEC4E CLEC5A CLEC7A CLGN CLIC1 CLIC2 CLN3 CLN8 CLPTM1L CMKLR1 CNOT7 CNRIP1 COL14A1 COLEC11 COQ2 CORO1A CORO1C CORO7 COTL1 COX20 COX7A1 COXFA4L3 CPED1 CPNE8 CPQ CPVL CPZ CREBL2 CRELD2 CRLF3 CRYBB1 CRYBG1 CSDC2 CSF1 CSF1R CSF2RA CSF2RB CSGALNACT1 CST7 CSTB CSTPP1 CTBS CTDP1 CTSA CTSB CTSC CTSD CTSH CTSL CTSO CTSS CTSW CTSZ CTXN1 CX3CL1 CX3CR1 CXCL10 CXCL11 CXCL13 CXCL16 CXCL17 CXCL5 CXCL9 CXCR3 CXCR6 CYB5R4 CYBB CYBRD1 CYFIP1 CYGB CYLD CYP17A1 CYP27A1 CYP2U1 CYP39A1 CYP4V2 CYRIA CYTH4 CYTIP DACH1 DAPP1 DARS1 DAZAP2 DBNL DCAF12L1 DCTN6 DDO DEF6 DENND1C DENND2D DENND3 DEPP1 DIPK2B DIRAS1 DLL4 DMD DMTN DNAJB9 DNASE1L1 DOCK10 DOCK2 DOCK4 DOCK8 DOK1 DOK2 DOK3 DPYD DPYSL2 DRAM1 DRAM2 DTX2 DUS3L DUSP12 DUSP22 DUSP3 EAF2 EBF1 EBI3 ECM2 ECSCR EEF1A2 EEF1AKMT2 EFCC1 EFHD2 EFNA3 EGFL7 EHBP1 EHD4 EIF4E3 EIPR1 ELAVL1 ELL2 ELMO1 ELP3 EMB EMCN EMP3 EMX2 ENG ENPP2 ENTPD1 ENTPD4 EPAS1 EPB41L3 EPHX2 EPM2AIP1 EPS8 ERAP1 ERAP2 ERG ERI1 ERICH1 ESAM ETFDH ETV7 EVA1C EVI2A EVI2B EVI5L EXOC3 EXOC3L4 EXOSC7 EXTL3 F13A1 F8 FAAH2 FABP6 FAM110D FAM114A2 FAM117B FAM162B FAM167A FAM167B FAM20A FAM78A FAM86B1 FANCF FARSB FAS FBLN5 FBP1 FBXO16 FBXO25 FBXO32 FBXO8 FCER1A FCER1G FCGBP FCGR1A FCGR2A FCGR2B FCGR2C FCGR3A FCHO2 FCMR FCN1 FCN3 FCRL6 FDCSP FDFT1 FDXACB1 FERMT3 FES FGD2 FGD3 FGF18 FGL2 FGR FHIP2B FHL2 FILIP1 FKBP5 FLG FLI1 FLOT1 FLT3LG FLT4 FLVCR2 FMNL1 FMO2 FNDC4 FOLR2 FOXL2 FOXN3 FOXO1 FOXP3 FPR1 FPR3 FUCA1 FYB1 FZD3 G0S2 GAA GAB3 GABRD GABRE GAL3ST4 GAPT GATA4 GBA1 GBGT1 GBP1 GBP2 GBP4 GBP5 GCFC2 GCH1 GCSH GDPD3 GFOD1 GGPS1 GGT5 GGTA1 GIMAP1 GIMAP2 GIMAP4 GIMAP6 GIMAP7 GIMAP8 GK GLIPR1 GLIPR2 GLRX GLUL GM2A GMFG GMIP GNA15 GNAI1 GNAI2 GNB4 GNG11 GNGT1 GNGT2 GNLY GNPTAB GPAT3 GPIHBP1 GPNMB GPR108 GPR137B GPR141 GPR155 GPR171 GPR183 GPR34 GPR65 GPR84 GPRASP1 GPSM3 GPX3 GREB1 GRK3 GRK5 GRN GSDMC GSN GSR GTF2E2 GTF2F1 GYG1 GYPC GZMA GZMB GZMH GZMK GZMM HAMP HAPLN3 HAVCR2 HBA1 HBA2 HBB HCK HCLS1 HCST HERC3 HERPUD1 HES1 HEXA HEXB HFE HHEX HIBADH HIBCH HIGD1B HIVEP3 HK3 HKDC1 HLA-A HLA-B HLA-C HLA-DMA HLA-DMB HLA-DOA HLA-DOB HLA-DPA1 HLA-DPB1 HLA-DQA1 HLA-DQA2 HLA-DQB1 HLA-DQB2 HLA-DRA HLA-DRB1 HLA-DRB5 HLA-E HLA-F HLA-G HMBOX1 HMGN3 HMGN5 HMOX1 HNMT HOMER2 HPGDS HPS1 HPS6 HPSE HS3ST1 HSD11B1 HSD11B1L HSPA6 HSPD1 HTATIP2 HVCN1 IBSP ICAM2 IDO1 IER5 IFFO1 IFI30 IFNAR2 IFNGR1 IFNGR2 IGFBP2 IGFBP7 IGFLR1 IGSF21 IGSF6 IGSF8 IKBKE IKZF1 IKZF3 IL10 IL10RA IL12A IL12RB1 IL15 IL15RA IL16 IL17RA IL17RC IL18 IL18BP IL1B IL1RN IL2RA IL2RB IL2RG IL32 IL33 IL4I1 IL4R IL6R IL6ST IL7R ILK INHA INPP4B INPP5D INSL3 INSR INTS10 INTS9 IRAK1 IRAK1BP1 IRAK2 IRAK3 IRAK4 IRF1 IRF2 IRF5 IRF8 ITGA4 ITGAL ITGAM ITGAV ITGAX ITGB2 ITGB6 ITGB7 ITM2A ITPRIP JADE2 JAK2 JAK3 JAM2 JAM3 JAZF1 JDP2 JSRP1 KANK3 KCNAB2 KCNK13 KCTD12 KCTD9 KDM4B KDM4D KHSRP KIAA0513 KIAA0930 KIF13B KIT KLF15 KLF2 KLHDC7B KLHDC8A KLHL5 KLRB1 KRT15 LACC1 LACTB LAG3 LAIR1 LAMA2 LAP3 LAPTM5 LAT2 LCK LCN2 LCP1 LCP2 LDAF1 LDLRAD4 LEPR LEPROT LEPROTL1 LGALS9 LGMN LHFPL2 LHFPL6 LHX6 LILRA5 LILRB1 LILRB2 LILRB3 LILRB4 LIPA LIPH LMF2 LMNA LMOD1 LOC102724971 LONP1 LPAR5 LPAR6 LPCAT1 LPCAT2 LPXN LRG1 LRRC17 LRRC25 LRRC61 LRRC8C LRRTM1 LSP1 LST1 LTB LY75 LY86 LY96 LYL1 LYN LYPD5 LYPD6 LYSMD2 LYVE1 LYZ MACIR MAF MAFB MAK16 MAMDC2 MAN1A1 MAN2A1 MAOB MAP2K3 MAP2K7 MAP3K20 MAP3K5 MAPK3 MARCHF1 MARCHF2 MARCHF3 MARCHF9 MARCKS MARCO MARS2 MAT2B MATK MBD2 MCC MCOLN1 MCOLN2 MCPH1 MCRS1 MCUB MDFIC ME2 MEF2C MEMO1 MERTK METTL21A METTL4 MFF MFHAS1 MFSD1 MGARP MGAT1 MGAT4A MICA MICAL1 MICU3 MILR1 MINK1 MIS18A MITF MKNK1 MLF2 MLKL MLLT1 MLX MMAA MMP12 MMP23B MMP25 MMP9 MMRN2 MNDA MOB3A MOB3C MORN4 MPEG1 MPP1 MR1 MRC1 MRPS9 MRTFA MS4A4A MS4A6A MS4A7 MSMO1 MSN MSR1 MSRA MT1E MT1M MT2A MTARC1 MTMR9 MTURN MTUS1 MUC1 MVP MYCT1 MYH11 MYO1F MYO1G MYO5A NAAA NABP1 NAGA NAGK NAGLU NAMPT NANOS3 NAP1L5 NAT1 NCF1 NCF2 NCF4 NCK1 NCKAP1L NCOA7 NCOR2 NDNF NDUFA5 NDUFA7 NECAP2 NEIL2 NFAM1 NFASC NFATC1 NFATC2 NFKB1 NFKB2 NFKBIA NFKBIE NGF NIBAN1 NINJ1 NKG7 NLRC3 NLRC4 NLRC5 NLRP3 NMRK1 NNMT NOD1 NOD2 NOP58 NOSTRIN NOTCH4 NPAS3 NPL NQO1 NR1H3 NR2F1 NR2F2 NR3C1 NR5A1 NRG2 NRP1 NRROS NTN4 NUP35 NUPR1 OAF OGFRL1 OGN OLA1 OLR1 OR2I1 ORC4 ORM1 ORM2 OSCAR OSM OSMR OSR2 OSTF1 OSTM1 OTUB1 OTULINL P2RX7 P2RY1 P2RY13 P2RY6 P2RY8 PA2G4 PADI2 PAG1 PARP3 PARP8 PARVG PCDHB10 PCDHB11 PCDHB2 PCK2 PCM1 PCP2 PCP4 PDCD1 PDCD1LG2 PDCD6 PDE1B PDE2A PDE4B PDE7B PDGFRA PDK4 PEG10 PEG3 PET100 PEX11G PFKM PFN2 PGAP2 PHOX2A PI16 PID1 PIEZO1 PIGM PIK3AP1 PIK3CD PIK3CG PIK3R5 PIK3R6 PILRA PINX1 PIP4K2A PIR PKIB PLA2G15 PLA2G2A PLA2G2D PLA2G7 PLAAT2 PLAAT4 PLAC8 PLAC9 PLAUR PLCB2 PLCB4 PLCG2 PLCL2 PLCXD3 PLD4 PLEK PLEK2 PLEKHO1 PLEKHO2 PLIN2 PLIN3 PLN PLOD3 PLPP7 PLRG1 PLXNC1 PMAIP1 PML PMM1 PNMA2 PNPLA6 PODXL2 POFUT3 POLR3D POLR3G POU2F2 PPARG PPM1K PPM1M PPME1 PPP1R12B PPP1R16B PPP1R18 PPP2CB PPP2R2A PPP3CC PRAG1 PRAM1 PRCC PRDM1 PRELID2 PREPL PREX1 PRF1 PRG4 PRKAA2 PRKAR2B PRKCB PRKCH PROCR PROK1 PROS1 PROSER2 PRR36 PRRG4 PRRT1 PRSS36 PSAP PSMB10 PSMB8 PSMB9 PSME1 PSME2 PSPN PSTPIP1 PSTPIP2 PTAFR PTGER2 PTGER4 PTK2B PTMS PTPN22 PTPN6 PTPN7 PTPRB PTPRC PTPRE PTPRJ PTPRS PTTG1IP PWWP3B PYCARD QPCT R3HCC1 RAB11B RAB11FIP2 RAB20 RAB27A RAB32 RAB38 RAB3IL1 RAB42 RAB5C RAB7B RAB8B RAC2 RALB RAMP3 RANBP3 RAP1A RAP1GDS1 RAP2B RAP2C RARRES1 RASAL3 RASGEF1A RASGRP3 RASGRP4 RASL11A RASL12 RASSF4 RASSF5 RBM27 RBMS3 RBP7 RBPMS RCSD1 REG1A RELB RELT RENBP RETREG1 RFTN1 RFTN2 RGS1 RGS19 RGS5 RHBDF2 RHOA RHOBTB2 RHOG RHOJ RILP RIN3 RIPK3 RIPOR2 RMDN3 RMND5A RNASE2 RNASE6 RNF122 RNF130 RNF135 RNF166 RNF19B RNF32 RNFT2 RNH1 RNPEPL1 ROBO4 RP9 RPIA RPS28 RPS6KA1 RPS6KA4 RRAD RSU1 RTL8B RTN1 RTN4RL2 S100A12 S1PR1 S1PR4 SACK1F SAFB SAFB2 SAMD13 SAMSN1 SAR1B SARAF SASH3 SAT1 SAXO5 SCAMP2 SCARA3 SCARF1 SCG5 SCIMP SDC3 SDCBP SDS SECTM1 SELENOM SELENOP SELL SELPLG SEMA3G SEMA4A SEPTIN1 SEPTIN4 SERPINA1 SERPINB1 SERPINB8 SERPINB9 SERPING1 SESN1 SFMBT2 SGCE SGMS1 SGMS2 SGPP1 SGSM3 SH2B3 SH2D3A SH2D3C SH2D4A SH3BGRL SH3BGRL2 SH3BGRL3 SH3BP1 SH3BP4 SH3TC1 SH3YL1 SHF SHMT2 SIAH3 SIGLEC1 SIGLEC10 SIGLEC11 SIGLEC14 SIGLEC7 SIGLEC8 SIGLEC9 SIL1 SIPA1 SIRPA SIRPB2 SIRPG SIT1 SKAP2 SLA SLA2 SLAMF6 SLAMF8 SLC11A1 SLC12A7 SLC16A1 SLC16A3 SLC16A4 SLC16A9 SLC24A3 SLC25A17 SLC25A23 SLC25A24 SLC25A37 SLC25A45 SLC26A7 SLC29A3 SLC2A5 SLC2A6 SLC37A2 SLC39A14 SLC46A3 SLC49A3 SLC5A5 SLC66A2 SLC66A3 SLC7A7 SLC8A1 SLC9A9 SLCO2B1 SLFN5 SMAD9 SMCO4 SMIM8 SMN1 SMPDL3A SMYD5 SNAI3 SNAP23 SNAPC2 SNCA SNRPB2 SNX10 SNX2 SNX20 SNX8 SNX9 SOAT1 SOCS2 SOD2 SORBS3 SOWAHD SOX18 SPARCL1 SPCS3 SPECC1 SPI1 SPN SPP1 SPPL2A SPRR2F SPSB1 SQOR SREBF1 SRGAP2 SRGN SSC4D ST13 ST3GAL4 ST8SIA4 STAB1 STAC3 STAR STAT5A STEAP4 STK10 STK17B STOM STX11 STX12 STX7 STXBP2 SUMF2 SUSD6 SVIL SVIP SYNPO2 SYTL4 TACC1 TAGAP TAOK3 TAP1 TAP2 TAPBP TAPBPL TAS2R14 TASL TBC1D10C TBC1D22A TBC1D2B TBC1D4 TBXAS1 TCEAL1 TCEAL3 TCEAL4 TCF21 TCIRG1 TDRP TEK TENT5A TFEB TFEC TFPI TGFB1 TGFBR3 THAP4 THEMIS2 THSD1 TICAM1 TIE1 TIFA TIGD2 TIMD4 TIMM44 TIMP4 TINAGL1 TIPE2 TIPE3 TLR1 TLR2 TLR4 TLR5 TLR7 TLR8 TM4SF18 TM6SF1 TMBIM1 TMC8 TMED5 TMEM106A TMEM150B TMEM150C TMEM165 TMEM171 TMEM176A TMEM176B TMEM178A TMEM229B TMEM255A TMEM255B TMEM273 TMEM51 TMEM71 TMEM86A TMEM87B TMEM9B TMIGD3 TMOD2 TNF TNFAIP2 TNFAIP3 TNFAIP8 TNFRSF10A TNFRSF10B TNFRSF11A TNFRSF14 TNFRSF18 TNFRSF1A TNFRSF1B TNFRSF4 TNFSF12 TNFSF13 TNFSF13B TNFSF15 TNIP1 TNKS TNXB TOM1 TOMM20 TOP6BL TPCN1 TPP1 TPST2 TRABD TRABD2A TRAF1 TRAF3IP2 TRAPPC5 TREM1 TREM2 TRIM35 TRIM38 TRIP10 TRIP13 TRPM2 TRPS1 TRPV2 TSC22D3 TSPAN15 TSPAN5 TSPAN6 TTC38 TTI2 TTYH2 TUBB4A TUSC3 TWF2 TXNDC5 TXNIP TYMP TYROBP UBD UBE2D3 UBE2E3 UBXN8 UNC13D UNC5A UPP1 UST VAMP3 VAMP5 VASH1 VASP VAV1 VAX2 VDR VEPH1 VIM VMAC VMO1 VNN2 VOPP1 VPS37A VPS37D VSIG4 VSIR VSTM4 VWF WARS1 WAS WDR12 WDR81 WIPF1 WIPF3 WNT2B WRN XAB2 XCL1 XCL2 XDH XKR6 XPO7 XRCC5 YIPF5 YWHAH ZAP70 ZBTB16 ZC2HC1A ZCRB1 ZDHHC2 ZFYVE19 ZMYND15 ZNF22 ZNF267 ZNF273 ZNF275 ZNF358 ZNF395 ZNF414 ZNF438 ZNF512 ZNF557 ZNF596 ZNF683 ZNF883 ZNRF2 ZSWIM5 ZYX
Column: 12920_2023_1671_MOESM2_ESM.xlsx-Sheet1-Supplementary_Table_1_WGCNA_identified_macrophage_related_markers_in_ovarian_cancer
Caption: Supplementary Material 2

Genes (27): ARL6IP5 BTN3A3 CCR7 CD3D CITED2 CLEC5A CXCL10 CXCL11 CXCL9 CYBRD1 FCGBP FZD3 GCH1 HLA-DOB IGFBP7 IL18BP LYVE1 MBD2 OGN PDE7B PIR PLA2G2D PTGER2 RAP1A S1PR4 TBC1D22A TSPAN6
Column: 12920_2023_1671_MOESM3_ESM.xlsx-Sheet1-Supplementary_Table_2_The_candidate_genes_in_prognostic_macrophage-related_signature_and_corresponding_their_coefficients
Caption: Supplementary Material 3

Paper: PMC10544447
